Paper: PMC13576724
Source: Rummagene, which extracts columns of genes from supplementary tables. Genes are given as human symbols even where the study used another organism, and not in the table's order.

Column: mmc4.xlsx-5_SHAP_Ranking_by_Cell_States-Unnamed_1
Genes (100): ABLIM1 ACTB ALOX5AP ANXA1 AOAH ARID5B CCR7 CD27 CD4 CD40LG CD5 CD63 CD8A CD8B CHN1 CMC1 CORO1B COTL1 CRTAM CST7 CTSW CXCL13 CXCR6 DNAJB1 DUSP2 DUSP4 EEF1A1 EEF1B2 EMP3 FAU FCMR FLT3LG FOS FOXP1 FTH1 FTL FXYD5 GIMAP7 GLUL GPR183 GZMA GZMB GZMH GZMK HLA-A HLA-B HLA-C HLA-DPA1 HLA-DPB1 HLA-DQA1 HLA-DRB1 HOPX HSP90AA1 HSPA1A HSPA1B ICAM2 ID2 IFITM1 IFNG IKZF2 IL32 IL7R JUNB KLF2 KLRD1 LAG3 LDHB LEF1 LEPROTL1 LGALS1 LGALS3 LMNA LTB MAL NACA NKG7 NOSIP PCBP1 PDE4D PNRC1 PRF1 PTPRCAP RBPJ S100A4 SAMHD1 SARAF SELL SH3YL1 SPINT2 SRGN SYTL3 TCF7 THEM4 THEMIS TNFRSF4 TPT1 TXK UBC XCL1 ZEB2

Column: mmc4.xlsx-5_SHAP_Ranking_by_Cell_States-Unnamed_7
Genes (100): ABLIM1 ACTB ALOX5AP ANXA1 AOAH ARID5B AUTS2 CCR7 CD27 CD4 CD40LG CD52 CD63 CD8A CD8B CMC1 CORO1B COTL1 CRTAM CST7 CXCL13 CXCR6 DNAJB1 DUSP2 DUSP4 EEF1A1 EEF1B2 EMP3 FAU FCMR FLT3LG FOS FOXP1 FTH1 FTL FXYD5 GIMAP7 GLUL GPR183 GZMA GZMB GZMH GZMK HLA-A HLA-B HLA-C HLA-DPA1 HLA-DPB1 HLA-DQA1 HLA-DRB1 HNRNPLL HOPX HSP90AA1 HSPA1A HSPA1B ICAM2 ID2 IFITM1 IFNG IKZF2 IL32 IL7R JUNB KLF2 KLRD1 LAG3 LAT LDHB LEF1 LEPROTL1 LGALS1 LIMS1 LMNA LTB MAL METRNL NKG7 NOSIP PCBP1 PDE4D PNRC1 PRF1 PTPRCAP RBPJ S100A4 SAMHD1 SARAF SELL SH3YL1 SRGN SYTL3 TCF7 THEM4 THEMIS TNFRSF4 TPT1 TXK UBC VCAM1 ZEB2

Column: mmc4.xlsx-5_SHAP_Ranking_by_Cell_States-Unnamed_13
Genes (100): ACTB ALOX5AP AOAH ARID5B CCR7 CD27 CD28 CD4 CD40LG CD52 CD63 CD8A CD8B CHN1 CORO1B COTL1 CRTAM CST7 CTSW CXCL13 CXCR6 DAPK2 DNAJB1 DUSP4 EEF1A1 EEF1B2 EMP3 ENTPD1 FAU FCMR FLT3LG FOS FOXP1 FOXP3 FTH1 FTL FXYD5 GIMAP7 GLUL GPR183 GZMA GZMB GZMH GZMK HLA-B HLA-C HLA-DPA1 HLA-DPB1 HLA-DQA1 HLA-DRB1 HOPX HSP90AA1 HSPA1A HSPA1B ICAM2 ID2 IFITM1 IFNG IKZF2 IL32 IL7R ITGAE JUNB KLF2 KLRD1 LAG3 LAYN LDHB LEF1 LEPROTL1 LGALS1 LGALS3 LMNA LTB MAL METRNL NKG7 NOSIP PDE4D PRF1 PTPRCAP RBPJ RGS2 SAMHD1 SARAF SELL SH3YL1 SRGN SYTL3 TCF7 THEM4 THEMIS TNFRSF18 TNFRSF4 TNS3 TPT1 TXK VCAM1 ZEB2 ZNF683
